Source: Rummagene, which extracts columns of genes from supplementary tables. Genes are given as human symbols even where the study used another organism, and not in the table's order.

Genes (17): BCL2, BNIP3, CACNA1A, CACNA1G, CCND2, DLC1, H2AX, HLTF, ID4, PRDM2, RARB, RUNX3, SCGB3A1, SFRP4, SFRP5, TIMP3, TWIST1
Column: 1479-5876-8-86.nxml--Gene
Caption: step, we tested whether MS-MLPA could be applied to lung tumors (Figure 1, Table **3**)  Summary of the frequency of methylation of the genes in lung tumors based of their main clinicopathologic variablesPRDM2RUNX3RARBHLTFHLT-2SCGB3A1SCGB3A1-2ID4ID4-2TWIST1SFRP4SFRP4-2DLC1DLC1-2SFRP5SFRP5-2BNIP3H2AFXH2AFX-2CCND2CCND2-2CACNA1GTGIFBCL2CACNA1ATIMP3TIMP3-2

Paper: PMC2955578
